Paper: PMC10350077 (part 2 of 6)
Gene lists read by software from the paper's tables and supplementary files (Rummagene). Names were converted to human gene symbols, whatever the organism studied; row order is not kept.

Column: media-6.xlsx-PPM1D_tr_untreated_vs_Control-Gene_Symbol; media-8.xlsx-PPM1D_tr_LPS_vs_Cont_LPS-Gene_Symbol
Caption: 4 showed a significant increase in the PPM1D+/tr microglia, while 39 were significantly decreased (**Additional file 6: Table S4**)  Additional file 6: Table S4 Figure 2. Microglia phosphoproteomics, PPM1D+/tr vs controls. Phosphoproteomics was carried out on the same samples described in Additional file 5: Table S3. Tab 1 (PPM1D+tr untreated vs Control) contains the differentially expressed phosphoprotein list, along with the GO analysis. Tabs 2 and 3 (PPM1D+tr untreated Up KEGG and PPM1D+tr untreated Down KEGG) show KEGG pathways for up and downregulated phosphosites, respectively
Genes (1373): AAK1, ABCC1, ABCC4, ABCF1, ABI1, ABI3, ABL1, ABL2, ABR, ABTB2, ACACA, ACAP2, ACIN1, ACLY, ACSS2, ACTB, ADAM19, ADAP2, ADD3, ADGRE1, ADGRE3, ADRB2, AFDN, AFF4, AFTPH, AGPS, AHCTF1, AHNAK, AIF1, AKAP11, AKAP13, AKAP8, AKAP8L, AKT1, ALDOA, ALG3, ALOX12, AMPD2, AMPD3, ANAPC1, ANAPC4, ANKHD1, ANKLE2, ANKRD17, ANKS1A, ANO6, ANP32A, ANP32B, ANXA2, AP3B1, AP3D1, APBB1IP, APC, APEH, API5, APOBR, APPL1, ARAF, ARAP1, ARAP3, ARFGEF2, ARFIP1, ARGLU1, ARHGAP1, ARHGAP12, ARHGAP17, ARHGAP21, ARHGAP22, ARHGAP25, ARHGAP27, ARHGAP30, ARHGAP31, ARHGAP35, ARHGAP4, ARHGAP45, ARHGAP9, ARHGEF1, ARHGEF11, ARHGEF12, ARHGEF2, ARHGEF6, ARHGEF7, ARID1A, ARID3A, ARK2N, ARL6IP4, ARMC10, ARMCX3, ARNT, ARRB1, ASAP1, ASMTL, ASPSCR1, ATF2, ATF7IP, ATG16L1, ATG4B, ATG9A, ATL2, ATN1, ATP2B1, ATP2B4, ATP5F1B, ATP6V0A2, ATP6V1G1, ATP7A, ATRX, ATXN2L, B4GALT1, BABAM1, BACC1, BACH1, BAD, BAG6, BAIAP2, BASP1, BAZ1A, BAZ1B, BAZ2A, BCCIP, BCKDHA, BCKDK, BCL10, BCL3, BCLAF1, BCOR, BICD2, BIN1, BIN2, BIRC6, BLNK, BLOC1S3, BMP2K, BNIP2, BNIP3L, BOD1L1, BPTF, BRAF, BRD3, BRD4, BSG, BUD13, BZW1, C1orf35, C2CD2L, C2CD5, C3AR1, C5AR1, C9orf78, CAAP1, CAD, CALHM6, CAMK1, CAMK1D, CAMSAP1, CAMSAP2, CANX, CAP1, CAPG, CARD11, CARD9, CARHSP1, CARMIL1, CASC3, CBX1, CBX3, CBX5, CCAR2, CCDC12, CCDC25, CCDC43, CCDC6, CCDC86, CCDC88A, CCDC88B, CCDC97, CCM2, CCNK, CCNL2, CCNT2, CCNY, CCNYL1, CCR1, CCR7, CD2AP, CD2BP2, CD300A, CD33, CD44, CD74, CDC42BPB, CDC42EP3, CDK11A, CDK12, CDK16, CDK17, CDK2, CDK7, CDKN1B, CDKN2AIP, CDS2, CDYL, CEBPZ, CENPA, CEP135, CEP170, CEP43, CERT1, CFAP44, CFL1, CGN, CHAF1B, CHAMP1, CHCHD3, CHD1, CHD2, CHD4, CHD8, CHMP2B, CHMP3, CIAPIN1, CIC, CIRSR, CKAP5, CLASP1, CLASP2, CLCN7, CLIC1, CLINT1, CLIP1, CLIP2, CLN3, CLN6, CLNS1A, CMKLR1, CMTR1, CNKSR3, CNOT12, CNOT2, COPA, COPB2, CPSF7, CREBBP, CRK, CRTC3, CSF1R, CSRP1, CSTF3, CTNNA1, CTNNB1, CTNND1, CTPS1, CTPS2, CTR9, CUL4A, CWC22, CX3CR1, CXCR4, CXorf38, CYBA, CYBRD1, CYFIP1, DAB2, DAPK1, DBNL, DCAF5, DCAF8, DDB2, DDX21, DDX23, DDX24, DDX3X, DDX42, DDX46, DDX51, DDX54, DDX55, DEK, DENND3, DENND4A, DENND4B, DENND4C, DHCR7, DHX16, DHX29, DIDO1, DKC1, DMD, DNAJB6, DNAJC17, DNAJC5, DNHD1, DNLZ, DNTTIP2, DOCK10, DOCK11, DOCK2, DOCK4, DOCK5, DOCK7, DOCK8, DOK3, DOP1B, DPF2, DPYSL2, DSP, DTD1, DTNA, DTX3L, DVL3, DYNC1LI1, DYNC1LI2, DYRK1B, EAF1, EBAG9, EDC3, EDC4, EEF1B2, EEF1D, EEF2, EFHD2, EHBP1L1, EHD1, EIF2A, EIF2B5, EIF3B, EIF3CL, EIF3G, EIF4B, EIF4ENIF1, EIF4G1, EIF4G2, EIF4G3, EIF5, EIF5B, ELF1, ELF4, ELL, ELMO1, EML3, EML4, EMSY, ENSA, EP300, EP400, EPB41, EPB41L2, EPB41L3, EPHA2, EPN1, EPRS1, EPS15L1, EPS8, ERC1, ERCC5, ERF, ESYT1, ETV3, ETV6, EVI2B, EVL, EXOC1, EXOSC7, F11R, FAF1, FAM234B, FAM53B, FARP1, FASN, FBL, FCER1G, FCHO2, FERMT3, FFAR2, FGD3, FGD5, FHOD1, FILIP1L, FIP1L1, FKBP15, FLII, FMNL1, FMNL2, FMNL3, FNBP1, FNBP1L, FNBP4, FNTA, FOSL2, FOXN3, FRMD4A, FRYL, FTH1, FUNDC1, FXR2, FYB1, FYTTD1, G3BP1, GAB2, GAK, GAPDH, GAPVD1, GATAD2B, GBF1, GFPT1, GGA1, GIGYF2, GIT1, GIT2, GLYR1, GMIP, GNAS, GOLM2, GORASP2, GPA33, GPALPP1, GPAT3, GPATCH8, GPBP1, GPHN, GPN1, GPR157, GPR183, GPR34, GPR35, GPR84, GPRIN3, GPS1, GPSM3, GRAMD1A, GRAMD2B, GRAMD4, GRIPAP1, GSK3A, GTF2F1, GTF2F2, GTF2I, GTF3C2, GTF3C3, GTF3C4, GTPBP1, GYS1, H1-10, H1-4, H1-5, H3-4, H3C15, HCAR3, HCFC1, HCK, HCLS1, HDAC1, HDAC2, HDAC4, HDAC7, HDGF, HDGFL2, HECTD1, HELZ2, HERC1, HERC2, HEXIM2, HFE, HIRIP3, HIVEP1, HIVEP3, HLA-A, HMGA1, HMGA2, HMGB1, HMGCS1, HMGN1, HMGN3, HNRNPA1, HNRNPA2B1, HNRNPA3, HNRNPC, HNRNPD, HNRNPH1, HNRNPK, HNRNPU, HNRNPUL1, HNRNPUL2, HPS5, HSD17B4, HSF1, HSP90AA1, HSP90AB1, HSPB1, HSPBP1, HTT, HUWE1, HVCN1, ICAM3, IFI16, IFIT3, IGF2BP1, IGF2R, IKZF1, IL16, IL17RA, IL1A, IL1RAP, ILF3, INPP5D, INTS1, INTS10, IPO5, IQGAP1, IQGAP2, IRAG2, IRF2BP1, IRF2BP2, IRF2BPL, ISG20, ITGA5, ITGAV, ITGB2, ITPR1, ITPRID2, ITSN1, ITSN2, IVNS1ABP, IWS1, JADE3, JPT1, JUNB, JUND, KCNAB2, KCTD12, KDM1A, KDM1B, KDM2B, KDM3B, KHDRBS1, KHSRP, KIAA0930, KIAA1143, KIAA1191, KIF1B, KIF1C, KIF21A, KIF2B, KLC4, KRI1, KTN1, LAIR1, LAMA5, LAMTOR1, LARP1, LARP4, LARP4B, LARP7, LASP1, LAT2, LBR, LCP1, LCP2, LEMD3, LEO1, LIG1, LILRB2, LILRB3, LIMD2, LIMK1, LIN28B, LMNA, LMNB2, LMO7, LPAR1, LPAR5, LPXN, LRCH1, LRMDA, LRRFIP1, LRRFIP2, LRRK2, LRWD1, LSM14A, LSP1, LSR, LST1, LTB4R, LUZP1, LYAR, LYN, LYSMD2, MACF1, MACROH2A1, MADD, MAP1S, MAP2K4, MAP3K1, MAP3K11, MAP3K2, MAP3K7, MAP4, MAP4K4, MAP7D1, MAPK1, MAPK3, MAPRE1, MARCKS, MARCKSL1, MARF1, MARK2, MARK3, MAST2, MATR3, MAVS, MB21D2, MBD1, MBD2, MBP, MCF2L, MCM2, MCM3, MCMBP, MCOLN1, MCRIP1, MDC1, MECP2, MED1, MED24, MEF2A, MEF2C, MEFV, MEPCE, MESD, MFAP1, MGMT, MIA3, MICAL1, MICALL1, MIDEAS, MINDY1, MINK1, MIOS, MKI67, MKNK1, MLLT1, MOB1B, MON1A, MON2, MORC2, MPHOSPH8, MPP1, MRE11, MRPS16, MRTFA, MSL2, MSN, MTA2, MTDH, MTMR10, MTMR3, MTOR, MVD, MVP, MYBBP1A, MYCBP2, MYH9, MYL9, MYO18A, MYO1F, MYO5A, MYO9B, MYOF, MYSM1, N4BP1, N4BP2, NAA25, NACA, NADK, NAGK, NAP1L4, NASP, NAV1, NBAS, NBEAL2, NCAPG, NCBP1, NCF2, NCF4, NCK1, NCK2, NCOA6, NCOR1, NCOR2, NDRG1, NDRG2, NDRG3, NEDD4L, NEK9, NELFA, NELFB, NELFE, NEMF, NF1, NFAM1, NFATC2, NFATC2IP, NFKBIE, NHERF1, NHSL3, NIBAN1, NIBAN2, NIPBL, NISCH, NME1, NMT1, NOC2L, NOLC1, NONO, NOP56, NOP58, NPM1, NRBP1, NRDC, NSD3, NSFL1C, NSRP1, NSUN2, NUCB1, NUCKS1, NUCLEOLIN, NUFIP2, NUMA1, NUP153, NUP188, NUP50, NUP88, NUP98, OGFR, OGFRL1, OPTN, OSBP, OSBPL11, OSBPL3, OSTF1, OSTM1, OTUD4, OXR1, OXSR1, PABIR1, PACS1, PACSIN2, PAG1, PAGR1, PAK1, PAK2, PAK4, PALD1, PALLD, PALM2AKAP2, PANK2, PARN, PARP12, PARP4, PARP9, PATL1, PAXX, PBDC1, PBRM1, PCBP1, PCF11, PCIF1, PCK2, PCM1, PCNP, PCYT1A, PDAP1, PDCD4, PDCD5, PDHA1, PDIA6, PDLIM2, PDLIM4, PDPK1, PDS5A, PDS5B, PDXDC1, PEA15, PEAK1, PELP1, PEX1, PFKFB2, PFKFB3, PGAM1, PGK1, PGM1, PGM2, PGM2L1, PGM3, PGRMC1, PGRMC2, PHACTR4, PHF2, PHF6, PHF8, PHKA2, PHRF1, PI4K2A, PI4KA, PI4KB, PIEZO1, PIGR, PIK3AP1, PIK3R5, PIK3R6, PIKFYVE, PILRA, PKD2, PKM, PKN1, PKN2, PLA2G4A, PLCB2, PLCB3, PLCL2, PLEC, PLEK, PLEKHA2, PLEKHG3, PLEKHO2, PLXDC2, PLXNC1, PML, PNISR, PNKP, PNN, POGZ, POLD3, POLR1F, POLR2M, POP1, PPAN, PPFIBP2, PPHLN1, PPIG, PPIL4, PPIP5K2, PPP1R10, PPP1R12A, PPP1R18, PPP1R2, PPP1R7, PPP1R9B, PPP4R3A, PRAG1, PRAM1, PRCC, PREX1, PRKAA1, PRKAB1, PRKACA, PRKAR1A, PRKAR2A, PRKAR2B, PRKCA, PRKCD, PRKD2, PRKRA, PRP4K, PRPF31, PRPF38B, PRPF6, PRPSAP1, PRPSAP2, PRRC2A, PRRC2C, PSD4, PSEN1, PSIP1, PSMA3, PSMD2, PSME3, PTAFR, PTBP1, PTDSS1, PTK2B, PTPN12, PTPN23, PTPN6, PTPN7, PTPRC, PTPRJ, PUM1, PUM2, PURB, PUS1, PVR, PWP1, PXK, PXN, PYGO2, RAB11FIP1, RAB11FIP5, RAB12, RAB14, RAB3GAP1, RAB7A, RABEP1, RABGEF1, RAD23A, RAD23B, RAD9A, RAF1, RALBP1, RALGAPA1, RALGAPA2, RALY, RANBP2, RANBP3, RAP2A, RAPGEF1, RAPGEF2, RAPGEF6, RAPH1, RASA3, RASAL2, RASAL3, RASSF2, RB1, RBBP6, RBM12B, RBM14, RBM15, RBM17, RBM23, RBM25, RBM33, RBM34, RBM39, RBM6, RBM7, RBM8A, RBMX, RBMX2, RCC1, RCC2, RCOR1, RCSD1, REEP4, RELL1, REPS1, RER1, RETREG2, RETREG3, RFFL, RFTN1, RGS10, RGS12, RGS14, RGS19, RHBDF2, RIC1, RIC8A, RIN1, RIPK2, RIPK3, RIPOR1, RIPOR2, RMDN3, RNF113A, RNF139, RNF14, RNF20, RNF213, RNF31, RNPS1, ROCK1, RPAP3, RPL14, RPL23A, RPLP0, RPLP2, RPRD1B, RPRD2, RPS3, RPS6, RPS6KA1, RPS6KA3, RPS6KA4, RPS6KC1, RPTOR, RRAD, RRAGC, RRBP1, RREB1, RRP1B, RSF1, RSL1D1, RSPH3, RSRC1, RSRC2, RTF1, RTN1, RTN4, RUBCN, RUNX3, S100A9, SAC3D1, SAFB, SAMD1, SAMD4B, SAMHD1, SAMSN1, SAP30BP, SASH1, SASH3, SCAF1, SCAF11, SCAF8, SCAMP2, SCAMP3, SCFD1, SCRIB, SDE2, SEC16A, SEC22B, SEC31A, SEC62, SELPLG, SENP3, SEPTIN2, SEPTIN6, SEPTIN9, SERBP1, SERF2, SERINC1, SERPINA1, SET, SETD1A, SETX, SF1, SF3A1, SF3B2, SFSWAP, SFT2D1, SGPP1, SGTA, SH2B2, SH2D3C, SH3BP1, SH3BP2, SH3BP5L, SH3KBP1, SH3PXD2A, SHTN1, SIDT2, SIGLEC10, SIGLEC5, SIGLEC7, SIN3A, SIPA1, SIPA1L1, SIPA1L3, SIRPA, SIRT2, SKAP2, SKIC2, SLA, SLAIN2, SLC12A6, SLC16A1, SLC16A3, SLC1A4, SLC20A2, SLC23A2, SLC29A1, SLC2A6, SLC35H1, SLC39A7, SLC43A2, SLC4A2, SLC4A7, SLC8A1, SLC9A1, SLCO2B1, SLCO4C1, SLIRP, SLK, SLTM, SMAP2, SMARCA2, SMARCA4, SMARCA5, SMARCAD1, SMARCC1, SMARCC2, SMC3, SMC4, SMCR8, SMN1, SNAP23, SNIP1, SNN, SNRNP200, SNRNP70, SNTB1, SNW1, SNX1, SNX17, SNX2, SNX29, SNX5, SON, SORBS3, SORT1, SOWAHD, SP1, SP100, SP110, SPAG9, SPECC1, SPEN, SPG11, SPG21, SPN, SPP1, SPRED2, SPTBN1, SQSTM1, SRC, SRF, SRFBP1, SRGAP2, SRP72, SRPK2, SRRM1, SRRM2, SRSF1, SRSF11, SRSF2, SRSF3, SRSF4, SRSF5, SRSF6, SRSF7, SSB, SSBP1, SSH1, SSR1, SSR3, SSRP1, STARD10, STARD3NL, STAT1, STAT5A, STIM1, STIM2, STK10, STK11IP, STK3, STK4, STMN1, STRIP1, STRN, STRN4, STUB1, STX11, STX12, STX4, STX7, SUB1, SUDS3, SUFU, SUGP1, SUN2, SUPT5H, SUZ12, SVIL, SYNRG, SZRD1, TAB2, TACC1, TACC3, TAGAP, TAGLN2, TANC2, TAOK1, TAOK3, TARBP2, TBC1D1, TBC1D10A, TBC1D10B, TBC1D15, TBC1D22A, TBC1D25, TBC1D2B, TBC1D4, TBC1D5, TBC1D8, TBC1D9B, TCEA1, TCEAL5, TCOF1, TERF2, TERF2IP, TFE3, TFEB, TFIP11, TFPT, TGOLN2, THEMIS2, THRAP3, THUMPD1, TIAM1, TJAP1, TJP1, TJP2, TKT, TLE3, TLE4, TLN1, TMC8, TMCC1, TMCC2, TMEM163, TMEM184B, TMEM230, TMEM245, TMEM51, TMPO, TMX1, TNFAIP3, TNS3, TOM1, TOM1L1, TOMM20, TOMM34, TOMM70, TOP2A, TOP2B, TOR1AIP1, TP53BP1, TP53I11, TPD52, TPD52L2, TPI1, TPMT, TPR, TRA2A, TRAF1, TRAFD1, TRAM1, TRAPPC10, TRAPPC12, TRAPPC14, TRERF1, TRIM28, TRIM33, TRIM36, TRIP10, TRIP12, TRPM2, TRPT1, TRRAP, TSC2, TSC22D4, TSLIG2, TTC7A, TTLL12, TUBA1A, TUBB4B, TWF2, TXLNA, TYROBP, U2AF1, U2AF2, U2SURP, UBA1, UBA2, UBAP2L, UBE2J1, UBE2O, UBE2V1, UBE4B, UBL7, UBR4, UBR5, UBXN7, UCHL3, UFD1, UFL1, UNC13D, UNC5B, UNC93B1, USO1, USP10, USP14, USP15, USP20, USP24, USP39, USP7, USP8, USP9X, UTP18, VAMP3, VAMP4, VAPA, VASH1, VASP, VCPIP1, VDAC1, VIM, VIPAS39, VIRMA, VPS4B, VPS50, VSIR, WAC, WAPL, WARS1, WASHC2A, WASHC2C, WDFY3, WDFY4, WDR20, WDR3, WDR37, WDR43, WDR44, WDR55, WIPF1, WIZ, WNK1, WRAP53, WTAP, XPC, XPO4, XRN2, YAF2, YBX1, YTHDC1, YTHDC2, YY1, ZBTB17, ZBTB7A, ZC3H13, ZC3H14, ZC3H18, ZC3H4, ZC3HAV1, ZC3HC1, ZCCHC8, ZDHHC18, ZDHHC5, ZFC3H1, ZFP36, ZFP36L1, ZFP91, ZFR, ZFYVE19, ZFYVE26, ZMYM3, ZMYM4, ZMYND8, ZNF106, ZNF148, ZNF22, ZNF276, ZNF316, ZNF592, ZNF609, ZNF687, ZNHIT3, ZNRF2, ZRANB2, ZYX, ZZEF1

Column: media-6.xlsx-PPM1D_tr_untreated_vs_Control-Gene_Symbol_1
Genes (42): AMPD3, ARFGEF2, ARHGAP17, ARHGAP45, CCNK, CCNY, CD2BP2, CLASP2, CRTC3, DDX21, DDX46, DOCK7, EP400, FKBP15, FLII, FMNL1, GPATCH8, HSPBP1, MED1, MORC2, OSBPL3, PI4KB, PPFIBP2, PRKAR1A, PXN, RANBP3, RASAL3, RPTOR, SERF2, SH3BP1, SNTB1, SNX5, SPECC1, STX11, SUDS3, TBC1D2B, TBC1D5, TBC1D9B, TFEB, UFL1, UTP18, VPS50

Column: media-6.xlsx-PPM1D_tr_untreated_Up_KEGG-Gene_Symbol
Genes (424): ABCF1, ACIN1, ACSS2, ADAM19, AFDN, AGPS, AHNAK, AKAP8, AKAP8L, ANKS1A, APBB1IP, ARHGAP12, ARHGAP27, ARHGAP30, ARHGAP35, ARHGAP4, ARHGEF12, ARHGEF2, ARHGEF6, ARID1A, ARMC10, ARMCX3, ASAP1, ASMTL, ATP5F1B, ATP6V0A2, BABAM1, BAG6, BAIAP2, BASP1, BAZ2A, BCCIP, BCLAF1, BIN2, BOD1L1, BRAF, C3AR1, C9orf78, CAMK1, CAMK1D, CANX, CARD9, CBX3, CCAR2, CCDC12, CCDC43, CCDC88B, CCM2, CCNY, CD2AP, CD44, CDC42BPB, CDS2, CEP135, CEP170, CEP43, CHAMP1, CHCHD3, CHD8, CIAPIN1, CLCN7, CLN3, CMKLR1, CMTR1, CNKSR3, COPB2, CRK, CSF1R, CTNND1, CTPS1, CTPS2, DDX23, DDX24, DDX54, DENND3, DENND4C, DHX29, DKC1, DNAJC17, DNLZ, DNTTIP2, DOCK10, DOCK2, DOP1B, DPYSL2, DTX3L, DYNC1LI2, EDC4, EEF1D, EHD1, EIF4ENIF1, EIF4G1, ELMO1, EML4, EMSY, ENSA, EP400, EPB41L3, EPHA2, EPRS1, ESYT1, ETV6, EVL, FAM53B, FASN, FIP1L1, FMNL1, FMNL3, FNBP1, FNBP1L, FOXN3, FRYL, FUNDC1, FXR2, FYB1, GAB2, GAK, GIT1, GIT2, GPR34, GPR84, GPRIN3, GPSM3, GRAMD1A, GRAMD2B, GTF2I, GTF3C4, H1-10, H1-4, H1-5, H3-4, H3C15, HDAC2, HDGF, HMGA1, HMGA2, HMGCS1, HNRNPA1, HNRNPC, HNRNPD, HNRNPH1, HNRNPK, HNRNPUL1, HNRNPUL2, HTT, HUWE1, ICAM3, IFI16, IFIT3, IL16, IL1A, INPP5D, INTS10, IPO5, IRF2BPL, ISG20, ITSN1, IWS1, JPT1, KDM1B, KDM3B, KIAA0930, KIAA1143, KIAA1191, KRI1, KTN1, LARP1, LASP1, LBR, LCP2, LEMD3, LIG1, LIMD2, LIN28B, LMO7, LPAR1, LRRFIP1, LSM14A, LSP1, LST1, LTB4R, LUZP1, LYAR, MACF1, MAP1S, MAP2K4, MAP3K2, MAP3K7, MARCKS, MARK2, MAVS, MB21D2, MBP, MCM3, MCOLN1, MEFV, MFAP1, MIA3, MICAL1, MICALL1, MINDY1, MRE11, MRPS16, MTDH, MTMR10, MTMR3, MTOR, MYH9, MYO18A, MYO5A, NAA25, NACA, NAGK, NASP, NAV1, NCAPG, NDRG2, NELFE, NHERF1, NIBAN1, NIBAN2, NIPBL, NISCH, NOC2L, NOP58, NPM1, NRBP1, NSUN2, NUCKS1, NUCLEOLIN, NUFIP2, NUP88, OSBP, PACS1, PAGR1, PALD1, PALLD, PALM2AKAP2, PANK2, PARN, PARP9, PATL1, PCF11, PCNP, PDAP1, PDCD5, PDLIM4, PDS5B, PFKFB3, PGM3, PGRMC1, PHF6, PI4K2A, PIGR, PIK3R6, PKM, PKN1, PLCB2, PLEC, PML, PNISR, PNKP, PNN, POGZ, POLD3, PPIG, PPP1R18, PPP1R2, PRAG1, PRCC, PREX1, PRKAB1, PRKAR1A, PRKAR2A, PRKAR2B, PRKCD, PRPF31, PRPF38B, PRPF6, PRPSAP1, PSD4, PTDSS1, PTPN7, PTPRJ, PURB, PVR, PXN, RAB11FIP1, RALY, RAPGEF1, RAPH1, RASA3, RBM12B, RBM34, RBM39, RBM6, RBMX, RCOR1, RCSD1, REPS1, RETREG3, RFFL, RGS10, RGS14, RIC8A, RIPOR1, RMDN3, RNF213, RNPS1, RPLP0, RPRD1B, RPS6KC1, RRBP1, RUNX3, S100A9, SAMHD1, SAMSN1, SAP30BP, SCAF1, SCAF11, SCRIB, SEC16A, SEPTIN2, SERF2, SERINC1, SF1, SF3A1, SF3B2, SH3BP1, SH3BP2, SH3BP5L, SIGLEC10, SIPA1L1, SIPA1L3, SIRT2, SLA, SLC12A6, SLC29A1, SLC2A6, SLC39A7, SLC43A2, SLC9A1, SMARCA4, SMCR8, SNAP23, SNX17, SON, SORBS3, SP100, SP110, SPECC1, SPP1, SRP72, SRRM1, SRRM2, SRSF11, SRSF2, SRSF3, SRSF4, SRSF5, SRSF6, SRSF7, SSR3, SSRP1, STIM2, STK11IP, STK4, STRN4, STX11, STX12, STX7, SYNRG, TAB2, TACC3, TBC1D1, TBC1D8, TBC1D9B, TCOF1, TGOLN2, THRAP3, TLE3, TMEM184B, TMEM230, TMX1, TOP2A, TOP2B, TOR1AIP1, TP53BP1, TPD52L2, TRAF1, TRAFD1, TRERF1, TRIM28, TRIP12, TRPM2, TSC2, TTC7A, UBA2, UBAP2L, UCHL3, UFL1, USP7, UTP18, VAMP4, VASP, VCPIP1, VIM, VPS4B, VSIR, WAPL, WASHC2C, WIPF1, XPC, XPO4, XRN2, YTHDC1, ZC3H13, ZDHHC5, ZFP36L1, ZFR, ZMYM3, ZNF609, ZNRF2, ZYX

Column: media-6.xlsx-Control_untreated_Down_KEGG_-Gene_Symbol
Genes (1206): AAK1, ABCC1, ABCC4, ABCF1, ABI1, ABI3, ABL1, ABL2, ABR, ABTB2, ACACA, ACAP2, ACIN1, ACLY, ACSS2, ACTB, ADAP2, ADD3, ADGRE1, ADGRE3, ADRB2, AFDN, AFF4, AFTPH, AHCTF1, AHNAK, AIF1, AKAP11, AKAP13, AKT1, ALDOA, ALG3, ALOX12, AMPD2, AMPD3, ANAPC1, ANAPC4, ANKHD1, ANKLE2, ANKRD17, ANKS1A, ANO6, ANP32A, ANP32B, ANXA2, AP3B1, AP3D1, APBB1IP, APC, APEH, API5, APOBR, APPL1, ARAF, ARAP1, ARAP3, ARFGEF2, ARFIP1, ARGLU1, ARHGAP1, ARHGAP17, ARHGAP21, ARHGAP22, ARHGAP25, ARHGAP30, ARHGAP31, ARHGAP35, ARHGAP4, ARHGAP45, ARHGAP9, ARHGEF1, ARHGEF11, ARHGEF2, ARHGEF6, ARHGEF7, ARID1A, ARID3A, ARK2N, ARL6IP4, ARNT, ARRB1, ASAP1, ASMTL, ASPSCR1, ATF2, ATF7IP, ATG16L1, ATG4B, ATG9A, ATL2, ATN1, ATP2B1, ATP2B4, ATP6V1G1, ATP7A, ATRX, ATXN2L, B4GALT1, BABAM1, BACC1, BACH1, BAD, BAIAP2, BAZ1A, BAZ1B, BCKDHA, BCKDK, BCL10, BCL3, BCLAF1, BCOR, BICD2, BIN1, BIN2, BIRC6, BLNK, BLOC1S3, BMP2K, BNIP2, BNIP3L, BPTF, BRAF, BRD3, BRD4, BSG, BUD13, BZW1, C1orf35, C2CD2L, C2CD5, C3AR1, C5AR1, C9orf78, CAAP1, CAD, CALHM6, CAMK1, CAMK1D, CAMSAP1, CAMSAP2, CANX, CAP1, CAPG, CARD11, CARD9, CARHSP1, CARMIL1, CASC3, CBX1, CBX3, CBX5, CCDC25, CCDC6, CCDC86, CCDC88A, CCDC88B, CCDC97, CCM2, CCNK, CCNL2, CCNT2, CCNYL1, CCR1, CCR7, CD2AP, CD2BP2, CD300A, CD33, CD44, CD74, CDC42EP3, CDK11A, CDK12, CDK16, CDK17, CDK2, CDK7, CDKN1B, CDKN2AIP, CDS2, CDYL, CEBPZ, CENPA, CEP170, CEP43, CERT1, CFAP44, CFL1, CGN, CHAF1B, CHAMP1, CHCHD3, CHD1, CHD2, CHD4, CHMP2B, CHMP3, CIC, CIRSR, CKAP5, CLASP1, CLASP2, CLIC1, CLINT1, CLIP1, CLIP2, CLN3, CLN6, CLNS1A, CMKLR1, CNKSR3, CNOT12, CNOT2, COPA, COPB2, CPSF7, CREBBP, CRTC3, CSRP1, CSTF3, CTNNA1, CTNNB1, CTNND1, CTPS1, CTR9, CUL4A, CWC22, CX3CR1, CXCR4, CXorf38, CYBA, CYBRD1, CYFIP1, DAB2, DAPK1, DBNL, DCAF5, DCAF8, DDB2, DDX21, DDX3X, DDX42, DDX46, DDX51, DDX55, DEK, DENND4A, DENND4B, DENND4C, DHCR7, DHX16, DIDO1, DKC1, DMD, DNAJB6, DNAJC5, DNHD1, DNTTIP2, DOCK10, DOCK11, DOCK2, DOCK4, DOCK5, DOCK7, DOCK8, DOK3, DPF2, DPYSL2, DSP, DTD1, DTNA, DTX3L, DVL3, DYNC1LI1, DYRK1B, EAF1, EBAG9, EDC3, EDC4, EEF1B2, EEF1D, EEF2, EFHD2, EHBP1L1, EIF2A, EIF2B5, EIF3B, EIF3CL, EIF3G, EIF4B, EIF4ENIF1, EIF4G1, EIF4G2, EIF4G3, EIF5, EIF5B, ELF1, ELF4, ELL, ELMO1, EML3, EML4, EP300, EP400, EPB41, EPB41L2, EPB41L3, EPN1, EPRS1, EPS15L1, EPS8, ERC1, ERCC5, ERF, ETV3, ETV6, EVI2B, EVL, EXOC1, EXOSC7, F11R, FAF1, FAM234B, FAM53B, FARP1, FASN, FBL, FCER1G, FCHO2, FERMT3, FFAR2, FGD3, FGD5, FHOD1, FILIP1L, FIP1L1, FKBP15, FLII, FMNL1, FMNL2, FNBP1, FNBP1L, FNBP4, FNTA, FOSL2, FOXN3, FRMD4A, FTH1, FYB1, FYTTD1, G3BP1, GAB2, GAK, GAPDH, GAPVD1, GATAD2B, GBF1, GFPT1, GGA1, GIGYF2, GIT1, GIT2, GLYR1, GMIP, GNAS, GOLM2, GORASP2, GPA33, GPALPP1, GPAT3, GPATCH8, GPBP1, GPHN, GPN1, GPR157, GPR183, GPR35, GPRIN3, GPS1, GRAMD4, GRIPAP1, GSK3A, GTF2F1, GTF2F2, GTF2I, GTF3C2, GTF3C3, GTPBP1, GYS1, H1-10, H1-4, H1-5, HCAR3, HCFC1, HCK, HCLS1, HDAC1, HDAC2, HDAC4, HDAC7, HDGF, HDGFL2, HECTD1, HELZ2, HERC1, HERC2, HEXIM2, HFE, HIRIP3, HIVEP1, HIVEP3, HLA-A, HMGA1, HMGB1, HMGCS1, HMGN1, HMGN3, HNRNPA1, HNRNPA2B1, HNRNPA3, HNRNPC, HNRNPD, HNRNPK, HNRNPU, HNRNPUL2, HPS5, HSD17B4, HSF1, HSP90AA1, HSP90AB1, HSPB1, HSPBP1, HTT, HUWE1, HVCN1, ICAM3, IFI16, IFIT3, IGF2BP1, IGF2R, IKZF1, IL16, IL17RA, IL1A, IL1RAP, ILF3, INPP5D, INTS1, IPO5, IQGAP1, IQGAP2, IRAG2, IRF2BP1, IRF2BP2, IRF2BPL, ITGA5, ITGAV, ITGB2, ITPR1, ITPRID2, ITSN2, IVNS1ABP, IWS1, JADE3, JUNB, JUND, KCNAB2, KCTD12, KDM1A, KDM2B, KHDRBS1, KHSRP, KIAA0930, KIF1B, KIF1C, KIF21A, KIF2B, KLC4, KRI1, LAIR1, LAMA5, LAMTOR1, LARP1, LARP4, LARP4B, LARP7, LASP1, LAT2, LBR, LCP1, LCP2, LEO1, LILRB2, LILRB3, LIMK1, LMNA, LMNB2, LMO7, LPAR5, LPXN, LRCH1, LRMDA, LRRFIP1, LRRFIP2, LRRK2, LRWD1, LSM14A, LSP1, LSR, LST1, LTB4R, LYN, LYSMD2, MACROH2A1, MADD, MAP1S, MAP3K1, MAP3K11, MAP3K2, MAP3K7, MAP4, MAP4K4, MAP7D1, MAPK1, MAPK3, MAPRE1, MARCKS, MARCKSL1, MARF1, MARK2, MARK3, MAST2, MATR3, MAVS, MBD1, MBD2, MBP, MCF2L, MCM2, MCM3, MCMBP, MCOLN1, MCRIP1, MDC1, MECP2, MED1, MED24, MEF2A, MEF2C, MEPCE, MESD, MFAP1, MGMT, MICAL1, MICALL1, MIDEAS, MINK1, MIOS, MKI67, MKNK1, MLLT1, MOB1B, MON1A, MON2, MORC2, MPHOSPH8, MPP1, MRE11, MRTFA, MSL2, MSN, MTA2, MTDH, MTMR3, MVD, MVP, MYBBP1A, MYCBP2, MYH9, MYL9, MYO18A, MYO1F, MYO9B, MYOF, MYSM1, N4BP1, N4BP2, NACA, NADK, NAGK, NAP1L4, NAV1, NBAS, NBEAL2, NCAPG, NCBP1, NCF2, NCF4, NCK1, NCK2, NCOA6, NCOR1, NCOR2, NDRG1, NDRG2, NDRG3, NEDD4L, NEK9, NELFA, NELFB, NEMF, NF1, NFAM1, NFATC2, NFATC2IP, NFKBIE, NHERF1, NHSL3, NIBAN1, NIBAN2, NIPBL, NME1, NMT1, NOC2L, NOLC1, NONO, NOP56, NOP58, NPM1, NRDC, NSD3, NSFL1C, NSRP1, NSUN2, NUCB1, NUCKS1, NUCLEOLIN, NUFIP2, NUMA1, NUP153, NUP188, NUP50, NUP98, OGFR, OGFRL1, OPTN, OSBP, OSBPL11, OSBPL3, OSTF1, OSTM1, OTUD4, OXR1, OXSR1, PABIR1, PACS1, PACSIN2, PAG1, PAK1, PAK2, PAK4, PALD1, PALLD, PANK2, PARP12, PARP4, PATL1, PAXX, PBDC1, PBRM1, PCBP1, PCF11, PCIF1, PCK2, PCM1, PCNP, PCYT1A, PDAP1, PDCD4, PDHA1, PDIA6, PDLIM2, PDPK1, PDS5A, PDS5B, PDXDC1, PEA15, PEAK1, PELP1, PEX1, PFKFB2, PFKFB3, PGAM1, PGK1, PGM1, PGM2, PGM2L1, PGM3, PGRMC1, PGRMC2, PHACTR4, PHF2, PHF8, PHKA2, PHRF1, PI4K2A, PI4KA, PI4KB, PIEZO1, PIGR, PIK3AP1, PIK3R5, PIKFYVE, PILRA, PKD2, PKM, PKN2, PLA2G4A, PLCB3, PLCL2, PLEC, PLEK, PLEKHA2, PLEKHG3, PLEKHO2, PLXDC2, PLXNC1, PML, PNKP, PNN, POLR1F, POLR2M, POP1, PPAN, PPFIBP2, PPHLN1, PPIG, PPIL4, PPIP5K2, PPP1R10, PPP1R12A, PPP1R18, PPP1R2, PPP1R7, PPP1R9B, PPP4R3A, PRAG1, PRAM1, PRCC, PREX1, PRKAA1, PRKAB1, PRKACA, PRKAR1A, PRKAR2A, PRKCA, PRKCD, PRKD2, PRKRA, PRP4K, PRPF31, PRPF38B, PRPSAP2, PRRC2A, PRRC2C, PSEN1, PSIP1, PSMA3, PSMD2, PSME3, PTAFR, PTBP1, PTK2B, PTPN12, PTPN23, PTPN6, PTPRC, PUM1, PUM2, PURB, PUS1, PWP1, PXK, PYGO2, RAB11FIP1, RAB11FIP5, RAB12, RAB14, RAB3GAP1, RAB7A, RABEP1, RABGEF1, RAD23A, RAD23B, RAD9A, RAF1, RALBP1, RALGAPA1, RALGAPA2, RALY, RANBP2, RANBP3, RAP2A, RAPGEF1, RAPGEF2, RAPGEF6, RAPH1, RASAL2, RASAL3, RASSF2, RB1, RBBP6, RBM14, RBM15, RBM17, RBM23, RBM25, RBM33, RBM34, RBM39, RBM7, RBM8A, RBMX, RBMX2, RCC1, RCC2, RCOR1, RCSD1, REEP4, RELL1, RER1, RETREG2, RETREG3, RFFL, RFTN1, RGS12, RGS14, RGS19, RHBDF2, RIC1, RIC8A, RIN1, RIPK2, RIPK3, RIPOR2, RMDN3, RNF113A, RNF139, RNF14, RNF20, RNF31, ROCK1, RPAP3, RPL14, RPL23A, RPLP0, RPLP2, RPRD2, RPS3, RPS6, RPS6KA1, RPS6KA3, RPS6KA4, RPTOR, RRAD, RRAGC, RRBP1, RREB1, RRP1B, RSF1, RSL1D1, RSPH3, RSRC1, RSRC2, RTF1, RTN1, RTN4, RUBCN, SAC3D1, SAFB, SAMD1, SAMD4B, SAMHD1, SAMSN1, SAP30BP, SASH1, SASH3, SCAF1, SCAF8, SCAMP2, SCAMP3, SCFD1, SDE2, SEC16A, SEC22B, SEC31A, SEC62, SELPLG, SENP3, SEPTIN2, SEPTIN6, SEPTIN9, SERBP1, SERF2, SERPINA1, SET, SETD1A, SETX, SF3B2, SFSWAP, SFT2D1, SGPP1, SGTA, SH2B2, SH2D3C, SH3BP1, SH3BP2, SH3BP5L, SH3KBP1, SH3PXD2A, SHTN1, SIDT2, SIGLEC5, SIGLEC7, SIN3A, SIPA1, SIPA1L1, SIRPA, SKAP2, SKIC2, SLAIN2, SLC12A6, SLC16A1, SLC16A3, SLC1A4, SLC20A2, SLC23A2, SLC35H1, SLC39A7, SLC43A2, SLC4A2, SLC4A7, SLC8A1, SLC9A1, SLCO2B1, SLCO4C1, SLIRP, SLK, SLTM, SMAP2, SMARCA2, SMARCA5, SMARCAD1, SMARCC1, SMARCC2, SMC3, SMC4, SMN1, SNAP23, SNIP1, SNN, SNRNP200, SNRNP70, SNTB1, SNW1, SNX1, SNX2, SNX29, SNX5, SON, SORT1, SOWAHD, SP1, SP100, SP110, SPAG9, SPECC1, SPEN, SPG11, SPG21, SPN, SPP1, SPRED2, SPTBN1, SQSTM1, SRC, SRF, SRFBP1, SRGAP2, SRPK2, SRRM1, SRRM2, SRSF1, SRSF2, SRSF4, SRSF5, SRSF6, SSB, SSBP1, SSH1, SSR1, SSRP1, STARD10, STARD3NL, STAT1, STAT5A, STIM1, STIM2, STK10, STK11IP, STK3, STMN1, STRIP1, STRN, STUB1, STX12, STX4, STX7, SUB1, SUDS3, SUFU, SUGP1, SUN2, SUPT5H, SUZ12, SVIL, SYNRG, SZRD1, TACC1, TAGAP, TAGLN2, TANC2, TAOK1, TAOK3, TARBP2, TBC1D10A, TBC1D10B, TBC1D15, TBC1D22A, TBC1D25, TBC1D2B, TBC1D4, TBC1D5, TBC1D9B, TCEA1, TCEAL5, TCOF1, TERF2, TERF2IP, TFE3, TFEB, TFIP11, TFPT, TGOLN2, THEMIS2, THRAP3, THUMPD1, TIAM1, TJAP1, TJP1, TJP2, TKT, TLE3, TLE4, TLN1, TMC8, TMCC1, TMCC2, TMEM163, TMEM245, TMEM51, TMPO, TMX1, TNFAIP3, TNS3, TOM1, TOM1L1, TOMM20, TOMM34, TOMM70, TOP2A, TOP2B, TOR1AIP1, TP53BP1, TP53I11, TPD52, TPD52L2, TPI1, TPMT, TPR, TRA2A, TRAM1, TRAPPC10, TRAPPC12, TRAPPC14, TRIM28, TRIM33, TRIM36, TRIP10, TRIP12, TRPT1, TRRAP, TSC22D4, TSLIG2, TTLL12, TUBA1A, TUBB4B, TWF2, TXLNA, TYROBP, U2AF1, U2AF2, U2SURP, UBA1, UBA2, UBAP2L, UBE2J1, UBE2O, UBE2V1, UBE4B, UBL7, UBR4, UBR5, UBXN7, UFD1, UFL1, UNC13D, UNC5B, UNC93B1, USO1, USP10, USP14, USP15, USP20, USP24, USP39, USP7, USP8, USP9X, UTP18, VAMP3, VAPA, VASH1, VASP, VDAC1, VIM, VIPAS39, VIRMA, VPS4B, VPS50, VSIR, WAC, WAPL, WARS1, WASHC2A, WASHC2C, WDFY3, WDFY4, WDR20, WDR3, WDR37, WDR43, WDR44, WDR55, WIPF1, WIZ, WNK1, WRAP53, WTAP, XPC, XRN2, YAF2, YBX1, YTHDC1, YTHDC2, YY1, ZBTB17, ZBTB7A, ZC3H13, ZC3H14, ZC3H18, ZC3H4, ZC3HAV1, ZC3HC1, ZCCHC8, ZDHHC18, ZDHHC5, ZFC3H1, ZFP36, ZFP91, ZFYVE19, ZFYVE26, ZMYM4, ZMYND8, ZNF106, ZNF148, ZNF22, ZNF276, ZNF316, ZNF592, ZNF609, ZNF687, ZNHIT3, ZRANB2, ZYX, ZZEF1

Column: media-4.xlsx-Phosphosites_and_GO-Gene_symbol; media-4.xlsx-Phosphosites_and_GO-Gene_symbol_2; media-4.xlsx-Normalize_to_Protein_Values-Gene_symbol_2
Caption: vs 4 PPM1D+/tr neuronal samples were analyzed. A total of 7,542 phosphosites were detected (**Additional file 4: Table S2**)  Additional file 4: Table S2. Neuron phosphoproteomics, PPM1D+/tr vs controls. Control sample names on top are shown in pastel. Controls 1 and 3, and 2 and 4 are biological duplicates. PPM1D+/− sample names are shown in green. Samples 2 and 4 are biological duplicates. Tab 1, DEPPs are differentially expressed phosphoproteins arranged in descending order based on highest to lowest scores, as described in the legend for Additional file 3: Table S1. Tab 1 (Phosphosites and GO) contains all phosphorylated proteins in descending order and the GO analysis. Tab 2 (normalize to protein value) show GO analysis and volcano plot. Tabs 3 and 4 are neuron phospho up 500 EnrichR and neuron phospho down 500 EnrichR, respectively, showing KEGG pathway analysis for phosphoproteins that increase or decrease in PPM1D+/− neurons. Additional GO analyses for up and down regulated phosphoproteins are shown, but were not described in the paper in order to avoid redundancy
Genes (143): AAK1, ADCY5, ADRM1, AFDN, AGAP1, AKAP12, ALDH1A2, ANAPC5, ANK2, ANK3, ARHGAP35, ATP1A3, BASP1, BCLAF1, BRD3, CACNA1E, CAMKV, CAMSAP1, CBX1, CCDC188, CCDC6, CCDC97, CCNK, CCP110, CD276, CDK13, CELF2, CHGB, CNN3, CPNE1, CRACD, CTNNA2, CTNND2, CTTN, CWC22, DCX, DKC1, DLG4, DPYSL2, DYNC1H1, DYNC1LI1, EIF2AK3, EIF5B, ENAH, EPB41L3, FMN2, GAK, GATAD2A, GTF2I, HCFC1, HDGF, HIP1, HOMER3, HRC, IGF2BP1, IGFN1, IRF2BPL, IWS1, KBTBD11, KIAA0930, KIDINS220, KRI1, LIMCH1, LRRC4B, LYST, MACF1, MADD, MAP1B, MAP4, MAP6, MAP7D1, MAPT, MARCKS, MARCKSL1, MICAL3, MYCBP2, NAA10, NAV1, NDRG2, NDRG3, NEB, NEFM, NT5DC1, NUCKS1, NUMBL, OGFR, OR2AK2, OSBPL8, PAF1, PARN, PCDH1, PDE4DIP, PEBP4, PLCL1, PLCL2, PNN, PRKAR2B, PRKCE, PRPF38B, RAD23A, RALGPS2, RANBP2, RAP1GAP2, RBM17, RBM25, REEP1, RERE, RNF40, RRAS2, RRBP1, SCG2, SF1, SH3PXD2A, SHISA6, SNRNP70, SPAG9, SPECC1, SPRTN, SRGAP3, SRRM1, SRSF10, SRSF7, SSRP1, STK11IP, STMN1, SUGT1, SVIL, TACC2, TAGLN3, TANC2, TBC1D10B, TRAPPC14, TSC22D4, TTC7B, TTC9C, UBR4, UNC13A, UNC13B, VRK3, WRNIP1, YLPM1, YY1, ZFYVE16

Column: media-4.xlsx-Phosphosites_and_GO-Gene_symbol_1
Genes (174): AAK1, ABL2, ABLIM1, ACIN1, ADD1, ADD2, AFAP1, AFDN, AKAP12, ANK2, ANK3, APBA1, APC, ARHGAP21, ARHGAP35, ARHGEF7, ARID1A, ATP2B1, ATRX, BASP1, BCLAF1, BRSK2, BSN, C2CD5, CAMSAP1, CAMSAP2, CAMSAP3, CASKIN1, CBARP, CBX3, CCDC88A, CDC42EP4, CEP170, CEP170B, CHAMP1, CHGA, CHGB, CLASP1, CLASP2, CLIP2, CNOT12, CRACD, CRMP1, CRTC1, CTNNA2, CTNND1, CTNND2, CTTN, DBN1, DCLK1, DCX, DISP2, DMTN, DMXL2, DOCK7, DPYSL2, DPYSL3, DYNC1LI1, DYNC1LI2, EIF4B, EIF5B, EPB41, EPB41L1, EPB41L3, EVL, FAM117B, FAM219A, FARP1, GAB2, GAP43, GPRIN1, GPRIN3, GSK3B, GTPBP1, HDGF, HMGA1, HNRNPD, HNRNPUL2, HRC, HSP90AA1, HSP90AB1, HUWE1, IRF2BPL, ITSN1, IWS1, JPT1, KIAA0930, KIDINS220, KIF21A, KLC2, LARP1, MACF1, MADD, MAP1A, MAP1B, MAP1S, MAP2, MAP4, MAP4K4, MAP7D1, MAPT, MARCKS, MARCKSL1, MARK3, MAST1, MATR3, MYO18A, NAV1, NAV3, NEDD4L, NEFH, NEFM, NES, NPM1, NUCKS1, NUMBL, PAK5, PALM, PCDH1, PCLO, PDAP1, PDS5B, PHIP, PHLDB1, PLCL1, PLPPR3, PPP1R2B, PRP4K, PRR36, PRRC2A, PRRC2B, PRRT2, PSD2, PSIP1, PXN, RANBP2, REEP1, REM2, REPS1, RIMS1, RIMS2, RTN1, RTN3, RTN4, SAMD14, SCAF1, SMARCC2, SORBS2, SPTBN1, SRGAP3, SRRM1, SRRM2, SRSF11, STMN1, STMN2, SYN1, SYN3, TACC2, TANC2, THRAP3, TNIK, TOP2B, TP53BP1, TRIM2, UBE2O, UBR4, VAT1L, WDR44, WNK2, YBX1, ZC3H13, ZDHHC5, ZMYND8, ZRANB2
